Source: Rummagene, which extracts columns of genes from supplementary tables. Genes are given as human symbols even where the study used another organism, and not in the table's order.

Genes (5): GALNTL5, CELSR1, NEMF, MS4A14, NIPA1
Column: 40246_2022_Article_415.nxml--Unnamed_3
Caption: (27/33 samples) prediction accuracy. Sensitivity, specificity and MCC achieved values of 73.33%, 88.89% and 0.63**4**  Total of 84 unique top variants for severe vs non-severe molecular classification selected from LOOCVAGRNC1orf222COL11A1LRRC71ARHGEF11ACTN2BMPR2NGEFAGXTAC104809.3FYCO1PRSS50TNK2FGAMROH2BZNF131NMUR2MRPL22C6orf229HIST1H1AIQCENPC1L1OR2A12OR2A2SSPOKIAA1456NAT2MMP16CCDC171ANKRD18BC9orf84NDOR1OR6M1ZFC3H1CCDC38COG3TTC6TJP1ANXA2SLX4ACSM1CDH15ASIC2TSEN54ENGASECCDC40SETBP1MED16ZNF431USF2CCDC114ZNF813BPIFB6BPIFB4NCOA6ZBP1XGNLGN4XNR0B1KDM6A

Genes (8): NEMF, NAALADL2, MCPH1, MS4A14, NIPA1, MUC12, LRP2, EPN3
Column: 40246_2022_Article_415.nxml--Unnamed_4

Genes (58): ANXA2, COL11A1, ZBTB35, ODAD1, CFAP74, NDOR1, CCDC40, AGRN, USF2, AGXT, SETBP1, OR2A2, ARHGEF11, MED16, ZNF431, COG3, KDM6A, ARMH2, ACTN2, NAT2, MMP16, BMPR2, ZBP1, CCDC171, ENGASE, BPIFB6, FYCO1, OR6M1, ZNF813, TJP1, TNK2, TTC6, MRPL22, ACSM1, ASIC2, ANKRD18B, TSEN54, SHOC1, H1-1, BPIFB4, NR0B1, NMUR2, LRRC71, PRSS50, OR2A12, MROH2B, NLGN4X, XG, IQCE, CCDC38, TRMT9B, NCOA6, CDH15, NGEF, FGA, NPC1L1, ZFC3H1, SLX4
Column: 40246_2022_Article_415.nxml--gene

Paper: PMC9482726
